Paper: PMC10721829
Source: Rummagene, which extracts columns of genes from supplementary tables. Genes are given as human symbols even where the study used another organism, and not in the table's order.

Column: 41420_2023_1758_MOESM4_ESM.docx-1-Unnamed_0
Caption: seven postmortem patients with ALS and three postmortem control patients without spinal involvement (Table **S2**)  supplemental table
Genes (8): SLC44A1 SLC44A2 SLC44A3 ALS2 SPG11 SETX SOD1 FUS
